Source: Rummagene, which extracts columns of genes from supplementary tables. Genes are given as human symbols even where the study used another organism, and not in the table's order.

Genes (2406): SENP1 GTF3C2 SPAG4 MRAP2 LYLDT1 PGK1 SCML1 GSS RASSF1 USP11 FRK TBC1D8B LOC100996750 CDC6 FATE1 DDX3X MMP24 RPS3 CDC42SE2 DGKK CITED1 SMIM10L2B SLC35A2 SH3BGRL EOLA2 TMEM106C TXNL4B AWAT1 GNAT1 CA5B SLC9A6 ASZ1 PRRG1 ZNF23 FAM120C BEX4 PTRHD1 SLC25A53 PLXDC1 ARMC5 GAL3ST1 FAM186A CLDN34 RAI2 ADCK5 PYCR3 EDA OR8S1 ASB8 ZNF250 MBNL3 LSM8 RAB37 ZNF81 JADE3 IL13 CHST4 KRT34 RPGR PGRMC1 AFF4 RS1 IRS4 C3orf18 PCED1B C1orf185 MED14 YY2 GGA3 PIGC FGD6 DEFB119 EEF1A1 KERA MARCHF8 EFNB1 CT45A7 VSIG1 MAOA ZNF2 COG1 BEX3 ZMYND10 HIRIP3 KCNE3 SPANXA2 NXF3 MPV17 BPIFB3 NAP1L3 CDC25A HCK STAT3 FKBP1B GPN1 RNF113A GPC4 MAPRE3 ZFX FTHL17 MGAT5B STARD10 MTMR1 EMID1 CALHM5 LAS1L CLIC2 CDK12 MORC4 CRH TWF1 NDUFA12 P3H4 ME1 STAB1 MPC1L SHROOM4 TPBG USP9X MAP7D2 TMSB15B NT5C RAB33A RBM3 ZFP92 CYB5R4 PLEKHG7 GPAT2 CDX4 NBN AP1G1 P2RY10 HCRT CXorf49 ACSL6 CYC1 IRAK1 ZFYVE9 WNT2 SLC35F1 TCAP FANCB POPDC3 APOO EYS JUP ANKRD46 IDS SHISAL2A SPATS2 PFKM ARHGAP23 PLXNB1 KCNH4 SPIN2A ZNF821 SYP LRCH2 BEX2 CWC25 MAP3K7 DNMT3B PHIP SPATA6 ADHFE1 STX1B LIN28B KRT33A RND1 APOOL STX19 ANO4 OPLAH EFR3B ACE2 PRPF40B GRIA3 CACYBP DECR1 SRPX2 SLURP2 SEPTIN6 MAGEB1 KRT15 SULT1A3 RAB10 ARHGEF6 DNAI2 CHM TCP11X1 DMRTA2 TMC8 XG ROS1 TSPYL6 MUSTN1 ZNF623 PHF3 FMNL3 GGT7 KRTAP1-3 NHERF1 SLC27A6 HSFX4 PABPC5 SH3KBP1 EPB41L1 KRTAP2-4 ZDHHC11B GPRASP1 TAF7L RIMS1 SDC2 LRRC69 INPPL1 SERPINA7 SPANXD IKBIP MAGEA11 PPDPFL FKBP11 ZDHHC15 EML6 PISD MAGED2 ANTXRL ACTL10 EOLA1 PLP1 CT45A1 PAGR1 DCAF12L2 PPP4R3C ELF4 GAGE12B DYNLT3 SPANXC PRRX1 FOXS1 CEP85L COMMD7 MAMLD1 ANKRD45 STS CPXCR1 CENPVL1 MAZ DMRTC1B ARRB1 PIM2 GAST ZNF7 MTM1 MAGEH1 IFT172 KRTAP9-4 FAM47C FAM9B MAGEB10 LGALS3BP SLCO2B1 PDZD4 VBP1 SF3B6 ORMDL3 TK1 HYAL2 ZYG11B ACACA CNGA2 RIPPLY1 RFPL1 LIMK2 CD99 GSDMD CLHC1 ITIH3 FOXP3 UBA7 TIMM17B IRX2 FRMD7 SCRT1 PRR14L SEPHS2 SLC26A7 PEX2 RHBDF2 VPS13B STK26 MMP24OS TMEFF2 HSPA4 TTLL9 DEFB123 DEFB115 ITSN2 GRPR KMT2D DUSP6 GDF10 SLX1B ESX1 GAGE7 TBC1D3L CSMD3 SERPINC1 MAGEB4 ATP2B1 BPIFB4 FAM178B CGREF1 GRAMD2B KRT24 GAS2L3 ZNF674 DACH2 NDUFS6 NKD2 C8orf44-SGK3 ADGRB3 IQCF1 ARMCX3 P4HA3 RNF40 PABPC1L2A GAGE13 MROH5 INO80E HDAC6 SLC17A8 TADA2A TTYH2 ST6GALNAC1 SEMA3G SLC38A2 TMA7 GPR63 TBC1D3H SLC35A1 TSPAN12 SLC30A3 PBRM1 PREB EWSR1 ZAP70 VDR GPX1 PPP1R3F SSX2B SCX ARAP1 NT5E ABCA9 MMGT1 PM20D2 IQCF2 TRPC4AP STAC2 PRPH FNIP1 NXF2 SLC38A1 GPM6B MYBL1 MAGEC3 C1QTNF1 RP2 GDI1 STAT5A ITPRIPL1 SMARCE1 TMT1A UCN MSN FMO4 ORC3 KRT32 ERGIC3 TCEAL6 ABCA6 GPR173 PXMP4 C8orf34 ZNF696 MECP2 PNMA5 MXRA7 ZNF75D SMIM5 ATP2B3 FAM184A KAT8 OTUD5 ASCC3 RPL30 DOCK11 PREP CEP162 SERPINH1 FAM186B SYNCRIP CERS5 MAGT1 DAG1 KCTD2 SELENOI CD300A POLR2K ARF3 PRKAR2A GCNA FAM236A DDX52 ITGAX NAA80 GPR50 RIDA KHDC1L ADCY6 LCA5 SMPX HEPH IL9R CTAG1B XKRX H1-7 ITIH6 DERPC DGAT2 HDAC7 XAGE1B SLX1A CCDC121 TMC6 PRSS8 TRIM65 SPAG1 EDA2R MYO15B RBMXL3 ZNF292 IGSF1 CPSF4L CT47A2 PRPSAP1 RPS6KA6 ATP6V0A1 DBX2 CHMP4B CT47A8 TUSC2 LMBR1L APEH CDHR4 SSR4 CDK5RAP1 SLC33A2 DNAJC27 AQP6 SCAP CSTF2 ASB11 ZNF41 GAGE6 TENM1 ZACN FMO2 NCBP2L RFT1 PRR32 TBX22 H2AB3 ZNF668 KRTAP9-6 ZNF513 SMIM10 STEEP1 ING3 ACTR1B HMGN5 KCNIP3 ARID5A DSE GPRASP3 FNDC4 SRSF2 PRKX SEC14L4 SPANXN2 PDF PTCHD1 SLITRK2 TTC39A KRT39 KHDC1 SNRNP200 FGD1 CRADD POC1A LIF HTR2C HAP1 NUDT11 CDKN2C CISD3 RBMX2 SEMA4C GLRA2 GAREM2 ARMC7 RTL8B TBL1X MBTPS2 ERCC6L RTL9 RRAGB STAT5B C20orf144 ZFP41 FAM156A TCEAL5 ARMCX6 SCP2 PROM2 ASF1A RC3H1 RIPK2 UQCRQ SMAP1 FAM135A KCNH3 SPHK1 NAGLU SPRY3 BAP1 SUPT7L SOCS2 CXorf38 NTN4 ADRA2B AHCY CD300H BEX1 UPF3B CD300E CT45A6 NPIPB13 CXorf65 NUDT10 PCBP4 MRPL42 NCAPH PARP10 BOP1 ADAMTS16 ZNF768 SLC25A5 RRAGD WDR13 TSPYL5 UBL4A ACOT9 SLC6A19 ZC4H2 PPP1R42 SSX4 ATG4A GPRASP2 CASP8AP2 STARD8 CASK RLIM KANSL3 EIF2S3 ARHGAP6 USP19 POC1B-GALNT4 CNKSR2 VN1R3 DUSP14 TNNC1 PGM2L1 TMEM131 ODAD4 LYRM2 ZNF341 FAM9C ETDB MAPRE1 SSX3 MDN1 COX4I2 CDK3 GPRIN2 RBM10 ADAMTS19 PJA1 BCL2L1 SSX2 RTN4 MOGAT2 PLP2 TBC1D3K FAF1 TEN1 ZNF514 ALDH7A1 TSC22D3 MAGEA8 P2RY6 AHSP SLC38A3 HDX ANOS1 ARMCX5 RNF215 ALAS1 PAGE4 LASP1NB KRTAP2-1 TXLNG ITCH SSX7 TNN SPINK8 RARS2 WDR44 GK CT45A8 TBX6 CCDC71 C1GALT1C1 NEURL3 ARFGEF1 KTI12 KRT12 MINAR2 NOL4L KRTAP9-3 PBDC1 MAGEC2 LRRC24 SEPTIN1 TKTL1 PDPR SAP30BP LYPD2 WWC3 TSPAN7 LAMB2 AFMID PAK3 S100G MTNAP1 KLHL29 VGLL2 SFI1 EZHIP HGH1 PRAF2 PCYT1B BPIFB2 POF1B ZCCHC10 CLPTM1L EPPK1 PSME4 MORC2 MRPS14 UTP14A PRDM1 KRT10 KIAA0040 SMS GAGE12C BTF3L4 LAGE3 ZXDA CT47A11 MTDH PGS1 CD300LF PODN EIF2B4 THOC2 DCBLD1 CHIC1 OPN1LW DPYSL5 PRR30 VSIG4 CT83 RADX P4HA2 NCKIPSD OPN1MW JMJD6 ZFHX4 TMEM94 AMT SOWAHD SEMA3F HSPB9 DUSP9 TRPC5 VPS4A NF2 EXOC3 DNAJC22 MARCKS CCNT1 SNX31 NUP62CL ARMCX2 G6PD CDC50A LGSN DUSP7 TSEN54 CNR1 PNPLA4 HSFX2 TMEM127 TSPAN6 ORAI3 ZC3H3 TERT TSPYL1 SMARCA1 PSMB3 DNAJB13 TSPYL2 LOC102723655 FBXO43 KLHL34 KRTAP3-2 FMO3 FOXO4 KIF3B UBE3D FMR1 ARR3 NKIRAS2 PSMD10 NXF2B VAMP4 SLC6A14 SLC4A1AP NISCH PRKDC ERLN GNAI2 GAGE1 SASH3 MST1 ZNF747 IL13RA1 ASIC1 HP KRT14 RNF185 UBXN2A TRO GSDMA DNAJC7 TBX18 TIGD5 ST7 FCHSD2 SPANXN3 KCNJ16 LY6K DUSP18 SLC5A9 KLF8 MAP2K6 LAPTM4B KIF9 CCR7 SLC35F6 GAGE12G BABAM2 LMAN2L WDCP EGFL6 NFAT5 PHAX PHEX BRD9 ZNF512 ASB3 ANXA8L1 MAP1LC3A PPME1 DUSP2 TCEAL8 GML ZRSR2 DYNLRB1 ASXL1 MARCHF3 ATXN1L NCOA1 ZC3H12B CFTR DCN GPR52 HID1 EEA1 NUS1 CCDC184 TNFSF18 SNAP91 UCP3 GAGE8 KRTCAP3 KRT36 FBF1 FAM236B CCDC12 SH3BGRL2 NRBP2 RHOXF2 TASL POP1 RASL10A SOCS7 GLA PARP3 CENPA FOLR2 RASSF4 GPR142 MCMDC2 TMSB15A CD109 KRT25 ITIH4 DIPK2B MON1A NALF2 TMEM187 MID2 HSD17B10 LAMP2 GJB1 PRDX4 DIP2B STARD3 CFP STK3 SDHA CHAC2 H2BW2 FAM25G EDEM2 ZNF646 TMEM265 GDF2 IRF1 RAPGEF6 KRT37 TMEM31 NR2C1 TMEM89 GRIPAP1 TMSB4X DNAH17 GPX7 CCDC157 SELENOM CHRDL1 TRAIP FRMPD2 NIP7 TUBA1C ACTR6 SNX12 CEBPD PHLPP2 RAB9A TSNARE1 SRP68 ACY1 DEFB124 MAGEA12 IFRD2 ABHD14A-ACY1 SEPTIN8 OSBPL9 SPACA5B TRIM72 POLA1 GPR34 WDR45 ELK3 PABPC1L2B DNASE1L1 AMIGO3 CDK16 TEX13D CCNI2 CUL4B SLC22A4 GRINA GLUD2 FASLG KCNV1 CCDC120 ACOX1 ATP7A SLC38A12 CNNM3 GSPT2 SMARCD1 CNNM4 COG8 ECHDC2 KRTAP9-8 ARAF RPA4 C8orf33 INKA1 PWWP3B SEMA3B SF3B3 CSAG3 MORF4L2 HADHA TP53I3 NSDHL FAM236D KRT40 C1orf105 MAGEA1 ZNF182 OSM RARA ANKRD6 OTUD6A PAGE2 SEPTIN9 SYNRG FOXH1 TCEAL4 CSPG5 LOC112694756 PTPN20 TP53TG3 ANKRD39 CIAO1 GRB7 UBE2V2 UQCRC1 TMEM72 MRPL48 GAGE2A FAM133A TMEM64 SENP6 KRTAP17-1 MOSPD2 SF3A1 BTBD17 MST1R MID1IP1 ARID2 GPRC5C CEP83 NCOA4 SACK1H SYT15 RWDD2A BSN IHO1 GYG2 FMO1 CSPP1 ADAMTS20 ENGASE CNP RACGAP1 RBMX TMLHE CSF2 CACNB3 PAAF1 NLGN3 ORC1 AGAP9 MOSPD1 KIF4A ADGRB1 GPR75 SLC35E4 UXT ZNF48 TBC1D10A LIMA1 ZUP1 CT47A12 ZNF771 PLXNB3 CFAP47 MRPL45 TIMM23 KRT35 MAGEB16 KRT13 EXOSC4 PRKAG1 HCCS SH2D1A ELK1 OTOF EXOC7 PNMA6F CLDN2 KRT17 RAP2C FHL1 MSL3 DEPP1 NLRP2B TMEM235 FAXC MROH1 PRPS2 KRT19 MED12 CCM2L UBE2NL NFS1 TEX13B RNF157 ANKRD36B XK MMP24-AS1-EDEM2 HADHB SLC9A3 EBP CCDC160 DEFB121 ITIH1 PPP4C AMDHD1 KRT9 COPS5 SLC39A11 GAGE2C SPIDR CT47A5 SOX9 GOPC SOX3 H2AB1 NEU3 TRMT2B COL7A1 PUF60 PNMA3 SPIN4 DKC1 SCAND1 PLS3 TCEAL1 COX6C PNCK MCHR2 BCOR GAGE2E IL1RAPL2 P2RY2 MAP3K15 TRIM55 UQCR10 TBC1D10B GPD1 NELL2 POFUT1 MMS22L GDF9 SLC9A7 ZNF385C SGK3 DIAPH2 HMGB3 LOC101059915 MROH9 E2F1 TFDP3 AMMECR1 COX14 UQCC5 MAPK15 SSX1 POU3F2 WNK3 H2AP MTSS2 ETDA CD300C AMIGO2 ASTL GAGE2B DOP1A PI15 BCKDK DCP1A ZBTB33 BTK HTR1E CSAG1 MAGED1 GPR143 CNBD2 HPRT1 YIPF6 MRPS7 MTIF2 ATP6AP1 FGF13 OSR2 DNAJC5B SLC12A2 PLAC1 PPEF1 MAGEB2 FGF16 ARHGEF17 GPC3 CT47A3 ARL13A DDX53 KRT23 PRRG3 DHX58 MEGF10 TMEM219 ABCB7 MAGED4 SRPK3 KRT28 SHROOM1 SPCS1 GPAA1 HDAC8 STAG2 FAM50A RBFOX3 SMC1A TLE7 AGBL5 VPS28 CACNA1D GPKOW ZCCHC12 MANEA CALHM4 ZNF630 QPRT CFAP119 SPANXB1 CLCN4 MYOCOS MRPS5 CFAP36 MEIKIN LY6E SLC25A20 PTH1R SUN5 IQCF6 RAB5C INPP5J KRTAP1-5 MARVELD3 NYX COG4 MVP PRKAR1A TCN2 FRMPD4 CRIPTO3 CYSLTR1 TUBA1B PDLIM4 CCDC38 POMC SYN1 CASKIN2 CPNE1 HYAL3 NME6 F9 MSMB AARS1 COX6A2 RUSF1 MAGEE2 EPHA6 WNT11 ITGAD AQP2 NR1H4 COL2A1 PASD1 KPNA5 CT45A3 JPT1 RNGTT CENPVL3 IGFBP4 AKAP14 F8A1 MAFA FUNDC2 SCYL2 PKD1L3 TNFSF4 TSR2 SLC7A3 PPP4R3B RAB6A LSMEM2 RHOXF2B TCF24 TIMP1 WDR97 TMPO BPIFB1 POPDC1 CDK17 C2CD3 MAF1 ALG13 TP53TG3C PNMA6E DHFR2 CTF1 OGFRL1 KLHL20 PABPC1 CENPVL2 WASHC2C TBC1D3 CSF3 C1QL4 OR13H1 GCKR WNT1 CT45A2 DDX43 ELOVL4 MAP7D3 NUP85 MIEN1 USH1G COQ3 MED24 TCEAL3 RHEBL1 PNISR ARSG SNTA1 TRIM54 FBXL4 LRRC14B HYDIN CLEC18A CMTR2 GUCY2F USP27X KCNS2 IBTK DCAF1 LASP1 FAM156B INTS6L PAGE5 GPR101 APLN TLR9 ST3GAL2 GABRR1 KRTAP1-1 RPL39 NXT2 KRABD4 C8orf88 FKBP10 NCOA6 NQO1 BOLA2 CDC42EP4 ZCCHC18 ZNF711 ST6GALNAC2 IL34 PUDP RFPL2 PCSK1N NBEAL2 RGS22 SPATC1 LUZP4 BIRC5 PCGF2 TROAP CCDC22 ACYP2 SLC39A4 TP53TG3B GDF5 SSTR2 CPSF1 IGBP1 IQCF5 GPRC6A ZNF449 IRX1 KLHL32 LYNX1 B3GAT2 LEAP2 KRTAP4-8 FLNA FAM9A SEZ6L2 VCPIP1 SATL1 COL10A1 LY6L COL4A5 RBBP7 GABRQ FAM3A ASIP ZNF517 CYLC1 KRTAP9-2 HS6ST2 DMD PMFBP1 FBXO47 MTMR3 CACNA1F CMC4 TBC1D3E FAM228B CISH LANCL3 IP6K1 CXorf66 XKR7 OR2AT4 TEX50 TNS4 ASB9 PTP4A1 OCRL MTMR8 TP53TG3F PLXNC1 C2orf92 BPIFA3 MAPK3 DRC2 OR10AD1 MCM4 NAPRT MYO1B L1CAM SPN FOXR2 BPIFA2 MTCP1 SLC25A43 ARSL NDUFB11 UBE2A MRPL36 SNRPF CT47A1 CPED1 HM13 BRS3 DMRTC1 NIPAL2 KRTAP4-12 RBP3 TBC1D3D VCX3B IL13RA2 MAGEE1 IL1RAPL1 ATP5PD TTK PHKA2 IST1 ATRX RTL8C TMPRSS12 CIMIP7 NEUROD2 CXorf51A TONSL MAGEA6 ATRAID CEP72 RAD50 KCNJ2 SLC22A5 ZXDB CADM2 KRTAP4-5 PSMD3 ALDOA CEP250 NPY4R AHRR CPA6 CFAP206 FAM199X SLC16A2 RBKS PRDM13 NSUN3 KRTAP4-2 MAGEA9 CT47A9 SPANXN5 CRISPLD1 RALY PGM3 KLHDC8B NBDY CLXN RWDD1 METAP2 ARL13B ANO6 ARMCX4 TBC1D3F HSFX3 CT47A4 ZDHHC11 OPN1MW2 KRT31 OGT SACK1C LHFPL1 DGAT2L6 SMTN SUPT20HL2 ANP32D HNF4G MYL11 CCDC51 LALBA KREMEN1 KRTAP9-9 OFD1 ACLY VXN SCML2 ARL5C POLD3 SLC6A18 FBXL6 STIMATE SRPX RABGAP1L TBC1D25 SYNGR2 ERBB2 PROS1 ZNF641 SLC25A3 PRDX6 FILIP1 HEMK1 XAGE5 PDHA1 CXorf51B PLN MATN2 SLC5A8 KRTAP4-3 AMELX PSCA RHBDD3 ADCY3 PIN4 HINT1 CCNB3 KIF3A PNRC1 DPPA5 AQP5 TOP2A KHDC3L GNL3L SLC38A4 WDR82 OOEP THRA SPACA1 NHSL2 USP44 EPHA7 CD300LB KDM6A NICN1 PHF7 BCKDHB CAMP ZMAT1 KIAA1210 OTC GABRE PRRC1 RECQL4 QRICH1 PDCD6 RRP9 JPH1 TPX2 UVRAG CYP11B1 KRTAP3-1 LMNB1 MRPL38 TRIP13 GDPD2 TGFB1I1 GRIN2C ADGRG2 MCRS1 ZPBP2 ZNF22 RAB39B SCAF11 NPRL2 BEND2 FADS6 COL9A1 ASPHD1 ZNF185 FMR1NB HMGN3 VAC14 BPIFB6 YPEL3 CGA UNK TREX1 RELT MLLT6 SPTBN1 SPIN2B TBC1D3G SLC12A7 PORCN CYB5B ADGRG4 RPS27A VEGFD SEC14L2 SLC25A14 NR1D1 PNMA6A ERLEC1 PABIR3 CEP295NL ARSF C5orf63 CAPN6 UBALD2 THOC5 VCF1 EIF6 KAT2A TFE3 SUPT20HL1 GPR179 UPRT MAGIX SNX14 FUT9 MAGEC1 XRRA1 QRICH2 TCTA EBAG9 PHOX2A LOC100533997 RAPGEF3 CXCR3 MFSD11 SMIM8 CENPO RTL3 GAGE12I RSPH4A SDK2 PROCR CYTH1 LONRF3 GDAP1 PRSS53 NUDT4 MSL1 CPQ MAPKAPK3 USP26 RAB40AL IL5 GAGE4 THEM6 ROMO1 GFUS LUM RRS1 TNRC6C RPL19 JRK KRT222 PAGE1 HAUS7 TENT5D NHS CHRDL2 KRT27 DNAAF6 EPYC CYGB GJA10 GABRR2 PABIR2 RAD54L2 ARSD CCDC88A CFAP54 ZNF488 CASC3 UBE2J1 HYAL1 KRTAP3-3 ANKRD36C WWP2 XIAP CLTRN SHROOM2 CT47A10 SLC38A5 ITGAL CTXN3 KLHL13 PIP4P2 RPS4X FAHD2B SEC14L6 CANT1 RPL38 DEFB116 F8A2 KRTAP29-1 REPS2 LTA4H ZNF589 PPP1R2C PDRG1 KRTAP16-1 MAGEA3 SLC16A5 SYAP1 HSFX1 CLEC18C SNAI2 KRABD5 PCDH11X GORAB RNF128 FBRS RNF123 MPP1 CIB4 GNL3 TRIM43 NDUFAF3 VCX3A COX5B IL40 SLC5A6 SETD2 SLC10A3 AKIRIN2 TSPYL4 EPOP NR0B1 MYC GLI4 BCLAF3 ITGB1BP2 RAPGEFL1 FCSK ZBTB37 DUSP15 YWHAH RBM39 NPY4R2 H2AB2 UTP4 TAOK2 RHOXF1 MEI4 TP53INP2 TRIM43B ZNF251 HACE1 P4HTM GAB3 ZNF629 MED1 GDPD3 DLGAP4 DNAJC5G RTL4 TREX2 SLC5A4 SRCIN1 PDE2A ABCD1 KIFC2 PUS7L KCTD13 SSX4B SEC14L3 REM1 HUWE1 IMPG1 IQANK1 CD2BP2 F8A3 TCF23 ELAVL4 TEX13A ZNF16 FBXW12 MYO6 METTL23 CDR2L CC2D1B IL2RG KRTAP4-4 ANKRD7 AAR2 TMEM35A DARS2 NAP1L2 ZMYM3 SLC48A1 GPR174 SNTG1 GHDC MAGEA9B NEFH MYOC PHF8 AMOT PIGU AVPR2 GAGE12D TMCC3 POC1B COA7 TNMD FAM162B SLC9C2 FAM168A BCORL1 ITM2A OSGIN2 KRT38 ZCCHC13 SCRIB EFHC2 PPM1M CT47B1 GJB7 C20orf173 IL4 PLAGL2 UBQLN2 VCX ALOX5 EMILIN1 NEDD1 FAM47A SPANXN1 DDN TMEM185A AGTR2 TIMM8A TBC1D3C SPACA5 ASB12 BLTP3B CAMKV OTOP3 MAGEA2 SUV39H1 TRIM47 CTAG1A TAB3 ZNF280C CT47A7 HCFC1 TRPC5OS SEC14L1 ARX SPMIP10 BPIFA1 SAT1 TEX28 FUS GLOD5 TCEAL2 KIF19 TLCD3B RPL29 EVPL POU5F1B KRTAP4-7 C20orf203 VAMP7 AFF2 EPS15 OR13A1 GRIK2 KRTAP2-2 NONO SIM1 PNPT1 KDM5C SMIM10L2A CATSPERQ PDZD11 DHH WBP2 IP6K2 FHL5 VKORC1 UQCC1 CCNC ASXL2 ARHGAP36 CLCN5 ARHGAP4 STIMATE-MUSTN1 CIMIP2C CBLL2 TKT GDPD5 HORMAD2 CTTNBP2 RIBC1 PRCD ZNF19 ZMAT5 CENPL XPNPEP2 IQCF3 HTATSF1 EIF1 TAF9B WIPI1 APAF1 MRPL58 ATXN3L MROH6 NECAB1 GPIHBP1 VEZT C17orf113 SLC26A6 PGAM4 ANXA8 ISOC1 CT55 ARC DRG1 COA4 ATRIP PIR FAIM2 PAGE3 KRTAP1-4 ADGRF3 SERTM2 PGAP3 CBFA2T2 DEPDC5 TCP11X2 CXorf49B CDIPT KIF22 METTL13 ARSH GAGE12F EFEMP1 RPL36A-HNRNPH2 OPHN1 TEX264 FSTL4 GSDMB BCDIN3D ZNF707 ACTRT1 FAM20A GLT8D1 ACSS2 SYTL5 LY6H RAB9B ANKRD23 FBN2 KANTR RBM5 NLGN4X KLHL11 SPCS2 NT5DC1 ITGB4 NOB1 C17orf78 TMEM164 RENBP ZG16 IDH3G PIK3IP1 ENOX2 PPP1R1B GAGE12E OTOP2 LMBRD1 HSF1 FBXL20 HS3ST5 NECAB3 NKAP TAF1 C3orf62 FAM228A CASTOR1 ZFTRAF1 ATF1 IMPDH2 ATP11C PLA2G3 RBM41 HNF1B FAM25C TCEANC TPPP NRK IKBKG MTO1 TIMP2 ITGAM RAB3B SMIM9 TUG1 SPANXN4 PFN4 PHF20 BRWD3 ABCA8 COL19A1 RTL5 CIMIP6 ATP6AP2 TEX11 CT45A9 ACSL4 PRSS36 ASCC2 RBM15B MAGEB17 NAT9 PPM1G AR XAGE1A GPR82 FUNDC1 CCDC85A IRAK4 TP53TG3D TMEM214 PDK3 MAGEB6 VCX2 CHST7 KRTAP2-3 KANSL2 KRTAP4-9 SHISA5 RPL10 TEX13C ANKRD36 LRATD2 COMMD5 DCX TMEM115 KRT16 NKRF KRTAP9-7 SYBU GPR62 BRCC3 PRRT2 P2RY4 CDKL5 PLEKHB1 VMA21 UBE2O KCND2 UCP2 LDOC1 DCTPP1 DCAF12L1 TUT4 CCER1 NRDC FOXJ1 HPR TCEAL9 SPIN3 MAP6 HTR1B ELP6 PHF6 ZNF785 MYLK2 KLHL10 BGN NIPSNAP1 KLHL15 GATA1 ZNF157 PLEKHG4B LRRC14 COL12A1 UBA1 TWF2 MAGEA4 ZNF843 PQBP1 CXorf58 IL3 TMED6 OPN1MW3 PRICKLE3 RPL8 DALRD3 ABCA5 CENPI RBM12 FBXL19 EIF1AX LY6D USP4 TCEAL7 FAAH2 DEFB118 RTL8A GAS2L1 WIPF2 PLXNA3 SHARPIN NABP1 FER1L5 SRCAP GPR75-ASB3 MYL9 ATP1B4 MAGED4B IQSEC2 MAL PFKFB1 DRP2 CCDC127 MIF4GD CAD GLYCTK USP36 SLC6A3 RHOA PES1 H2BW1 ARHGAP39 KCNQ5 ZIC3 HNRNPH2 NEXMIF TRABD2B UFL1 GAGE2D ABHD1 RNF11 PHKA1 MAGEA10 RPS6KA3 DUSP21 HDAC2 PTPN23 CGAS TEKT4 CD40LG SLC5A2 ZYG11A RPL36A COX7A2 EEF1D KRTAP9-1 DTNB EIF4ENIF1 CALB1 CTAG2 SRSF12 STX4 NOX1 CT45A10 BEX5 SPMIP11 MAGEA2B TGIF2LX FRMPD3 KLHL35 DLG3 LIPT2 TMBIM6 TRAPPC2 UNC13D CLPB ZNF34 SUCO TERF2 RAB41 MAGEB3 SLC52A2 NAA10 KRTAP4-6 GPT SPMAP1 EXOSC6 APEX2 AMER1 GAGE12H GABRA3 ANKRD30BL ABHD14A WDR6 PREX2 GAGE10 SUMO2 PIP4K2B SSX5 MCTS1 CD99L2 PRSS35 KRTAP4-1 FAHD2A MMP16 PHKG2 PYCARD PFKFB4 IKZF3 KRT26 GALK1 MANF ZDHHC9 AP1B1 SPANXA1 GAGE12J OTUD6B USP45 CALB2 USP51 SFMBT1 CHTF8 TP53TG3E BEND5 TLR8 DDX19B ZNF275 UBE2N CORO1A SOCS3 CT47A6 PNMT IRAK1BP1 KHK TUBA1A DDX23 RIPPLY2 POU3F4 TPBGL KRTAP4-11 LPAR4 GJD3 PKHD1L1 MYH7B SYTL4 SMARCC1 EFCAB8 MCF2 CHSY3 KLHL18 C6orf163 ABHD14B LARP4 OST4 BTG1 DOC2A ZFAND4 COX7B MYL3 STARD7 AGAP4 MAGEB5 MRPL33 GMPPB FIMP1 RUNX1T1 TBC1D3I KCNK3 MTFP1 TMEM47 PATZ1 DCAF8L1 TMEM255A SPATA31H1 CYP11B2 SLURP1 GALNT4 WAS NT5DC2 ABCA10 GEMIN8 PYDC1 PCDH19 PRRC2C DHX38 ATAD2B CYB561D2 F8 TMEM117 LLGL2 ATG16L2 PRPS1 SLITRK4 BCAP31 BMP15 ZNF764 MAOB XAGE2 TXNDC12 ARMCX5-GPRASP2 AIFM1 FAM236C COL4A6 GAGE5 NDUFAF4 AP1S2 NT5C3B RBM6 GALR2 MXRA5 CTPS2 TRAPPC3L H3-3B KRT33B BCL7C ARMCX1 C8orf82 NRBP1 HAL SLC17A5 CYBB HSD3B7 CEP290 ALAS2 DCAF8L2 FDXR UCN2 DRC1 ZNF267 SAGE1 DNM3 ETDC AKAP4 SDHAF4 SLC5A1 CABP7 GRB2 ANKS1B BACH2 PAGE2B RAB40A CT45A5 CETN2 ZNF689 CD300LD CCNQ MID1 ID1 DHX30 NDP FAM47B GPR119 NEK4 PRKCD PRPF38A PPP1R16A EMD C16orf54 CACNA2D2 GARIN6 MFSD2B KCNE5 NDUFA1 SNTB2 ERAS CACNB1 NPIPB12 LRRC3C KRT20 PIGA RNF169 RHPN1 RGN IRX4 CELSR3 CALHM6 FTSJ1 VWA3B SNX17 ZNF688 BMX DOCK3 WNT10B ARHGEF9 KHDRBS2 SLC25A19 PLEC RECQL5 LYNX1-SLURP2 GRM2 KIF3C DEPDC4 MAGEB18 TAT DNAH1 TLR7 TENT5A DDX19A CCDC192 CAVIN1 DHODH EIF2S2 RNF19A BOLA2B PRR14 QARS1 RPL23 CAVIN2 MAP4 KCND1 KLHL4 TOP1MT LYRM7 DGAT1 MCM9 ERICH5 NCKAP5L CCDC166 RFX6 DNMT3A SLC6A8 XAGE3 LPCAT1 AWAT2 OSBP2 DCAF4L2 SULT1A4 SOWAHA C22orf42 ARIH2 SETD1A TM9SF4 VCF2 AGBL4 VGLL1
Column: peerj-13-18928-s001.xlsx-Diffuse-Unnamed_1

Genes (1694): GDF2 GRXCR2 NUP160 PLAC8L1 CHMP3 TAF7L TANGO6 CT47A10 PRKAR2A PTRH2 ZFP90 CFAP47 FAM3D AGBL4 TENM1 NEK4 IL34 BMP15 TIMP1 ASB11 RLIM RTL8A SPANXN1 PIGA H4C9 WDR45 PDK3 SMARCA1 MAGEB3 NXF2 CENPI BEX5 GAB3 H2AC11 TXLNG H2AB3 TCEAL1 MANF C1GALT1C1 HES3 IL13RA2 UCN2 WAS PRELID2 GPC3 DRGX SPECC1 SPANXA2 MAPKAPK3 FAM9B ZBTB33 PHLPP2 CDH16 P4HTM ZBTB10 RTKN2 PAK3 WNT5A ALDH3A2 CDH1 PABPC1L2A PLA2G15 RS1 VSIG4 TSPYL2 SMIM10 ATP6V1B1 MAGEB1 POM121L2 CNNM4 CITED1 NICN1 SMIM9 SEMA3G MCTS1 CCDC51 FUNDC2 PROM2 KDM6A H3C11 PCSK1N SPIN4 FAM3A FAM47C PASD1 ZNF185 TCEANC MAGEB18 TAB3 BTN3A3 OR2B6 TRO ATP1B4 ALMS1 BCLAF3 OR4C3 GLRA2 MOSPD2 CDRT15L2 DGAT2L6 STK26 PAGE1 STEEP1 SLC38A3 VN1R3 DGKK FAM20A FAM236B DCX PWWP3B SPANXB1 ZAP70 SGMS1 KCNIP3 DKK1 HES2 PDHA2 TMEM208 BRS3 TMED6 MSL3 DPEP2NB RNF123 BPTF APPL1 CISD1 TPRKB TEX261 STAG2 ZNF674 PNPLA4 ACOX2 FRMPD3 TRMT2B ARHGAP36 CES2 IL13RA1 HMGN4 WWP2 AARS1 KCNE5 PLAC1 H2AC14 SPATA12 NT5DC2 LAMP2 TUBD1 SERPINA7 CEP15 CT45A1 GLYCTK TAFA1 ACOT9 SLC16A9 CBFB STS PRSS50 ARL13B GPR143 ZFP92 TCERG1 CFP XG NUP62CL XAGE1B FOXP3 CT47A11 FBXO41 NEURL3 HYAL3 H2AC17 CCDC66 IQCF3 TAF1 SHROOM4 ALS2CL PHKA2 TRPC5OS ARHGAP6 LMOD3 ZKSCAN3 ABT1 CXCR3 DALRD3 AWAT2 HYAL1 NAP1L3 RNF128 IL17RD BTK THOC2 CLDN34 DUSP7 AMER1 GAGE13 KCTD6 ASAH2 USP51 GAGE12J MAGIX FHOD1 CENPT TMEM31 CSTF2T HEY1 SFMBT1 SPANXC DRP2 ERCC6 OR5H6 GAGE2B IQCF1 GPR151 IMPDH2 IP6K1 MBTPS2 PRKCD MAGEE1 PPP4R3C PAGE5 CMC4 STK32A OR4C13 HSFX3 ZRSR2 BMPR1B NDUFA1 MAGEA9B DYNLL2 GNAT1 MST1 MARVELD3 SLC25A14 GPAT2 SMARCAD1 MORF4L2 RAB33A ADH1C TBX2 SPINK5 RP2 PIN4 WDFY4 ADGRG4 EPHA6 RTL8C PSMD12 RRAD CRYBG3 SPANXA1 GAGE12G RNF207 COG8 FAM50A RPS4X PARP3 DDIT4L TCEAL3 EBP DHX40 IQCF2 BEX1 THAP11 RNF103-CHMP3 GPKOW H3C13 H2AZ1 FGF16 APOO SF3B3 FGD1 ZNF821 ABHD14B RPA4 LRTM1 CCDC12 DPEP3 UBE2A PCDH19 CEP290 OCRL RNF43 HNRNPH2 CT47A8 OR2J1 PDE4DIP SLMAP NYX PLEKHG4 LAGE3 UXT OPN1MW2 TP53TG3D CT47B1 CSAG1 SRPX RBMX ATXN7 NAA10 CACNA1D VAMP8 CTCF CARMIL2 DNAH1 CAMP MECP2 PDLIM5 TSPAN5 GAGE10 PHEX GPX6 LPO CXorf58 RASSF1 NRDC BEX3 SEPTIN6 OR4B1 ZDHHC9 ZNF514 SYTL4 MXRA5 PPM1M NEXMIF F8A2 STAB1 BTN2A1 TGIF2LX SUCLG2 WWC3 C16orf86 CYB561D2 ENKD1 PPP4R2 FAM47A KLHL18 MON1A LOC102723655 DHX30 FAM170B NPHP4 MAOA MAGEB6 PHKA1 OSBPL9 BEND2 SHISA5 ASB12 PUDP GAGE12F MAGEC3 COL7A1 IQCF6 MAGEA6 EBLN2 PPIAL4G ASB14 EXOC3L1 KCTD19 KCNJ12 PTPRG TMEM26 E2F4 SHQ1 TEX264 ADRA2B ZXDA SMPX TEX11 MAP7D2 SLC12A4 SLC16A2 SNRPN MAGEB10 PRPF3 GAGE5 TCEAL7 ITM2A CEP104 LRIG1 TBC1D8B LRRC36 CCDC182 SYT15 FUNDC1 CCDC27 RPL36A ETDC CT45A3 NQO1 INKA1 PLP1 ACY1 ITPRIPL1 GAGE4 PRPS1 RANBP10 XPNPEP2 EOLA1 KLHL15 ZWINT MTCP1 CYLC1 CT45A10 MTMR4 NAGK CLIC2 APLN GAGE12I EGR2 LIX1 ABCA6 GABRR3 RBM6 OR4A47 H2AP MAGEA10 BCOR VBP1 KCND1 MAGEA9 FHL1 CELSR3 MAL DIPK2B GAGE6 SOWAHD IKBKG NRN1L TSPOAP1 UPF3B GJA5 GDPD1 UNC5C TBX4 ZCCHC18 NIP7 AGTR2 VAX2 AMOT ESX1 ALDH3A1 TERF2 OR4X2 BTN3A1 SLC47A2 NONO LAMTOR3 TENT5D NAE1 ITIH1 NOX1 SLC7A6 SH2D1A RFT1 KANTR FOLH1 RTL3 SCML1 ARL13A DUSP11 CBLL2 C2orf78 WIPI1 H3C15 H2BC11 DCAF12L1 KBTBD8 ZKSCAN4 SPIN2B IL1RAPL1 PXK CNGA2 FAM199X ENOX2 ANKRD23 ARAF USP27X IGSF1 TAF9B ABCB7 PIM2 DCAF1 KDM5C LAS1L AIFM1 H2BC21 MRPS23 CHIC1 CHST4 SNRNP200 C1orf185 NRK SLC6A8 BCAS3 JADE3 CENPVL2 USP22 OGDHL SMC1A MAPK8 FOXP1 PPP1R2C IL1RAPL2 COL4A5 H4C12 SPRY3 NCBP2L PCYT1B SEMA4C ARSF DCAF8L1 ZCCHC12 EPX H2BW1 RBM3 HDAC8 AFF2 IHO1 ACTRT1 ARMCX2 SUPT20HL1 PAGE4 DUSP2 RNFT1 TCEAL5 GPR173 MID1IP1 CA7 PTPN20 RAB40AL ASTL CCNQ ABHD6 EDA2R EFHC2 VEGFD H2AC21 BICC1 ATG4A ARMCX3 ELF4 DMD CT47A9 USP39 ELP6 YIPF6 VCX2 TMEM185A NATD1 ZKSCAN8 FAHD2B MRPS21 RGN GPX5 BAP1 FBXL8 ATP6V0D1 FAM25C LRRC47 STX19 SSX3 ATP2B3 INTS6L KCNJ2 MAGEA3 PABIR3 TLR7 USP11 PRICKLE2 GDF10 CAPN6 PHF7 TEX13A PCDH11X REPS2 PRRG1 MAGEA1 CYP26B1 DFFB ALAS1 FAM120C PDZRN3 NLGN4X MST1R CETN2 MKS1 TRIM27 ATRX UTP14A ADH6 ZXDB GAGE12E RBBP7 CYB5B ERAP1 KLHL34 SCML2 FRMPD2 DMRTC1 PNMA3 RHOA TIMM23B PFKFB4 ACOT7 MAP3K15 FTHL17 NLRP2B BTN1A1 GPM6B REEP1 ACD MYL3 USP4 HYAL2 C2orf68 RAB41 MARCOL CA14 P2RY10 NDUFB11 CHCT1 SMS PRDX4 H2BC13 PAGE2B PNMA6E GABRA5 TCP11X1 PTH1R ASAH2B PLXNB1 BSN AP1S2 UBE2D1 MAGEB5 SPCS1 CHST7 HELZ CA5B CT47A6 CTRL SPINK6 EGFL6 TTC39A GYG2 TMEM164 ATOH8 GAGE12C TBL1X PKD1L3 GRIPAP1 BTN2A2 ERC2 DCAF8L2 VCX3A ZNF704 EGR4 SEMA3B ABCA8 WRAP73 FAF1 ZNF843 BMX UBQLN2 SLC35A2 NFATC3 KLHDC8B NXF2B IPMK PCBP4 RAI2 ELAVL4 FAM107A H4C13 MDFIC2 PHF8 ALAS2 SNTB2 GNAI2 OR4D1 PCDH15 SLC25A43 H2BW2 ZDHHC1 MAGED4B PHYHIPL OPN1MW SKA2 TMIE SLC16A6 MAGEA2 CACNA2D3 HPRT1 SPINK13 FAM133A XIAP C10orf53 PGAM4 CCSER1 RNF181 GPR153 ZFX CYSLTR1 STARD7 PPP2R2B CRIPTO3 SCGB3A2 TKT CNNM3 GPR27 GSPT2 TMSB15B TSPAN6 DNAAF6 FER1L5 ZNF81 OTC FAM236C RIPOR1 PABPC1L2B GJA8 SUCLG1 TFDP3 DHRS7B SH2D6 HSF4 FAM156A TP53TG3B ITIH6 CDKL5 EPS15 RPS6KA6 CASK ZNF589 NLGN3 IL2RG VEZF1 OGT ATP6AP2 H1-5 ANP32E PFKFB1 PHF6 LRRC18 CLCN4 HSD17B10 VMA21 CABCOCO1 TRADD ADAMTS9 ATXN1L ETDA CT45A2 OR5H2 NBPF11 H2AC12 SSX4B CPXCR1 PDE12 MAMLD1 STPG2 AMMECR1 ARMCX6 TRIM49B RPS6KB1 PQBP1 HYDIN SCAND3 PGK1 EOLA2 APH1A XKRX ZNF638 HCCS TAS1R1 H2AC16 ANKRD36C ZNF391 FOXO4 ZNF165 CT47A7 PRRG3 ST3GAL2 NSUN3 PGBD1 TPPP3 PPM1D CT45A8 CT47A1 RBM10 CLEC18C FBXW12 ARHGEF16 CUEDC1 VCX3B CCDC6 ARMCX5 GAGE2E IST1 CHTF8 MAGEE2 RAB40A NAA80 ZDHHC15 CXorf66 RAD54L2 ADH1B MCF2 THOC7 CDHR4 DENND6A RIOX2 MAGED4 AMELX CXorf51B JAKMIP2 ICMT GPR101 OPN1LW HDAC6 GAGE2C NBDY SPANXN2 SHROOM2 ANOS1 NISCH CT83 CAST C3orf62 CT47A3 PPP1R3F SMPD3 OR13H1 C1orf54 ITGB1BP2 USP19 TSR2 IGBP1 TEX13C ALG13 STMN2 NR0B1 SYP TLE7 MAGEC2 KRABD5 ZSCAN16 KCMF1 RADX CDX4 GPR119 BEX4 C17orf58 H3C14 ARX RRAGB PDZD4 HCFC1 CACNG1 PAIP2B NOTO ANKRD53 ARSG RPL10 FAM25G IFRD2 DAPP1 KIF4A SAGE1 ABCA5 F8 IL7 DNAJC11 RPL29 SLC26A6 TEX28 HAUS7 LDOC1 NSDHL ARL6IP5 PNMA6A MAGEA8 ZNF449 MAGEB16 RENBP CCDC71 PLEKHG5 COX7B TBX22 IRS4 ADH7 PAGE3 GGCX CDKN2C GAGE2D PTCHD1 GEMIN8 PGBD3 EZHIP RBM27 RPS6KA3 TMA7 NCKIPSD CT45A9 TCEAL9 MAGEA12 SV2A RHOBTB1 SPINK1 COL4A6 TMSB4X SSX2 ZNF267 UBA7 PARG STIMATE AGAP6 OR4X1 CT45A5 UBE2NL CIART AWAT1 RIPPLY1 RPL36A-HNRNPH2 EIF4E ABHD14A-ACY1 PDPR CA4 GABRA3 IMMT SETD2 RTL4 BCAP31 TCP11X2 CTAG1A MAT2A FAM178B MPHOSPH10 CCT7 DOCK3 VGLL1 ATP11C HEMK1 GAGE2A YPEL2 SNTN SLC25A53 MPO NOTCH2NLC HS6ST2 CD99L2 ACSL4 AP1G1 TFE3 MED12 CXorf51A HEPH HSFX2 ZSCAN9 MAP4 MAP7D3 F9 CHM DCAF12L2 KPNA2 HSFX4 KLHL21 GRM2 ANK3 DUS2 VAMP5 UPRT RAB9A FHIT PRR32 C4orf17 HUWE1 SPACA5 TP53TG3C MEGF6 NME6 PRPS2 ACTG2 SPINK14 CLDN2 GRPR FCGR1A TIMM8A CISH NHS TMEM150A BOLA1 ANKRD39 SASH3 NAP1L2 AKAP4 WDR13 ESPN SSR4 AKAP10 DMRTC1B DCP1A DUSP9 IDH3G PPP3CA SH3KBP1 FCSK ARR3 OR4D2 ZNF365 MRPL35 ARID5A APPBP2 HSFX1 TEX14 PRSS16 FEZF2 CT47A12 GRID2 PRKX SCAP UTP4 COX5B SLC9A6 GK PITPNC1 RPL22 CTPS2 TFAM COG4 ZNF182 GPR62 TMEM35A ADO DYNC1LI2 ZNF157 SPANXD MTMR1 SLC10A3 TSNAXIP1 USP26 CALB2 FATE1 PRKAR1A MAGI1 MMGT1 SMG8 GABRQ SLC7A6OS SATL1 LANCL3 NOTCH2NLB TCEAL4 TRABD2A RYBP SLC47A1 FANCB ZIC3 MTMR8 PTPRJ RAP2C NUTF2 TSPAN7 EIF4E3 QARS1 RAB9B SLC9A7 H4C14 APEH ESRP2 PNMA5 RBP3 CTNNA3 POLA1 GPRASP3 LAMB2 CES3 CLTC AGRP CAMKV GATA1 CLCN5 ELMOD3 GXYLT2 GPR50 PROK2 ZMAT1 EMCN LSMEM2 KCNAB2 MTTP WDR6 ADH5 SMIM10L2A OR5H1 FLNA H2AB2 FAAH2 PRADC1 TGOLN2 LARS1 CT55 AMZ2 PRDM16 GFOD2 H3C10 MITF XK TRIM43 ARSD SPANXN3 ECM1 ZMYND10 PRR11 TMEM187 CES4A OR5H15 ABCA9 CTAG1B HMGB3 EDA CDK16 TREX1 ANXA8 ERAS SLC9A5 NPAP1 MAGED1 CCDC120 VPS45 CCNB3 TPD52 BCL9 MCEE ARHGAP4 APEX2 DPYSL3 LRRTM3 CAPG MAGEA11 VSTM4 SPINK8 FAM240A CD207 CCDC160 QRICH1 DNAH6 GLT8D1 KIAA1210 RGMB NBPF9 ARHGEF9 RAD51C NKAP CT47A2 GPX1 ZNF23 RNF113A TMEM255A RBMX2 IDS NHSL2 SNURF EIF1AX SPANXN5 AHSP OR5AC2 SPANXN4 PKIA MAGEC1 CT45A6 H2AC15 DNASE1L1 POF1B GMPPB GPR174 OTUD6A CHAT SLC25A5 DYNLT3 FAM236A GJB1 LUZP4 ACE2 RAB11FIP5 HSF5 OFD1 SLITRK4 RBMXL3 NBPF19 MTMR11 STAMBP DIAPH2 SH3RF2 ERAP2 RTL8B GDPD2 CIAO1 F8A3 ZC4H2 GAGE8 SYTL5 ZSCAN26 SSX2B ZCCHC13 H4C15 PHF13 GDI1 DERPC NOL3 LPAR4 FAM13C ARMC5 ZSCAN23 OPHN1 VCX ZNF630 NOL9 PRKG1 DAG1 TEKT4 CAMTA1 H3C12 EOGT TMSB15A DACH2 AKAP14 POLR1A FNBP4 GAGE1 PLXNA3 ARL6 EMD MPP1 CD40LG CHD1 OR2J2 TLR8 SNX12 MORC4 TCEAL2 WNK3 TMEM115 ULK2 H2BC12 GAGE7 TERB1 GPRASP1 DPEP2 C3orf18 F8A1 NOB1 SAT1 PLS3 MAGED2 GPHRB KCNJ16 PABPC5 SSX7 AJAP1 NALF2 CXorf49B ARSL GPRIN2 ATP6AP1 TP53TG3 TMEM273 C5orf46 IQSEC2 CENPVL1 ABHD14A PLP2 SRPK3 CDH3 DLG3 TMSB10 POU4F3 LONRF3 FAM236D LMAN2L FMR1NB PNCK PDF XAGE3 JMJD1C NOL11 PBDC1 NKRF SMIM10L2B TNNC1 XAGE1A DYSF ARHGEF3 NKAPL TNFRSF25 DNAH12 ASB9 EIF2S3 PSKH1 OR5V1 FAM156B SSX1 CTAG2 FLNB RTL9 PRICKLE3 ATXN3L TMEM47 WDR44 P2RY4 RTL5 SPR ZNF711 TCTA AGBL2 ITIH4 B3GNT9 SLC18A3 USP32 TCEAL6 TEX13B MAGEB2 RBM41 H2BC15 SLC5A2 TMEM131 CACNA1F GPR82 KANSL3 TKTL1 HAS3 FRMPD4 LHFPL1 ADH1A MAGEB17 DDX19A CENPVL3 OR2J3 SUPT20HL2 SSX4 OR4C45 TLR9 H2BC17 PSMB10 SRSF1 CDC25A FAM47B CFAP20DC NBPF14 TGFB1I1 KLHL13 TRIM64C KLHL4 MRPS28 LGALS9B BCORL1 IP6K2 VPS4A VAC14 ZBTB48 OTUD5 RPGR STIMATE-MUSTN1 PSMD10 VMP1 NXT2 TWF2 TCEAL8 SFTPB PDZD11 SEMA3F PPM1E PPEF1 OR2W1 RAP1GDS1 CXorf65 GABRG3 ERCC6L ACP6 MID1 PRAF2 SLC7A3 SPIN3 BTN3A2 SFXN5 ARMCX5-GPRASP2 SF3B4 TRPC5 OR4C12 GNL3 ZSCAN31 XAGE2 KCNJ18 PGRMC1 TNMD CT47A5 IQCF5 PNMA6F CHD5 GAGE12B PLXNB3 DDX53 ATP10A CLTRN CNKSR2 PDHA1 FAM9C SSX5 ATOH1 TASL TASOR C2orf92 CDK1 ZNF311 CT45A7 HDX IRAK1 PRMT7 PTCD3 BEND5 CSPG5 NCAPH UQCC5 CHRDL1 MAGEA2B GNL3L GLA ZSCAN12 RPL39 UQCRC1 REEP3 MAGEA4 NUDT4B AMIGO3 C3orf49 SERTM2 CMTR2 HTATSF1 H4C11 GLUD2 ZNF280C MBL2 CADPS ARHGAP22 ARIH2 THAP3 AVPR2 C1orf174 ELMO3 FMR1 TMEM89 OR14J1 EFNB1 CT47A4 TRAIP ITIH3 ARF4 PROS1 BRCC3 KDM3A HEATR6 HMGN5 TEX13D DDX28 ARHGEF6 RPRD2 ATP7A TMF1 GABRE SPACA5B OTUD7B AR PHAF1 SH3BGRL MAP2K3 WDR82 DUSP21 RIOK2 NAT8 RHOXF2 SPIN2A HTR2C NBEAL2 H2AC13 CXorf38 EXOSC6 ADGRG2 RPP14 H2BC18 NRBF2 PPIAL4C PLEKHO1 GCNA ZNF75D MAOB RBM15B WASHC2A EMX1 CSTF2 MOSPD1 GBE1 NUDT10 OR2B3 SYAP1 ST3GAL5 GNLY SLC6A14 TRMT10A PTPN23 DHFR2 CCDC22 PORCN RRP9 BRWD3 POU3F4 PARD6A TP73 VCF2 SOX3 APOOL PAGE2 ABCD1 NDP RIBC1 GPR34 L1CAM TPRG1L ELK1 TMEM11 TBC1D25 H2AC18 ADH4 ZNF275 HESX1 MRPS5 CUL4B SLC38A5 DNASE1L3 TIMM17B YY2 ARMCX4 H2AB1 MSN MBNL3 ZNF322 ZC3H12B NUDT11 OR4S1 NFAT5 NPY4R2 MTM1 COX6A2 ANKRD36B GAGE12D RBM5 H2AC19 KLF8 ARID5B S100G RNF103 TAFA4 LOC101059915 UBL4A FTSJ1 POC1A ARSH H2BC14 G6PD MID2 SMYD5 SMARCC1 LCAT ITGAD GPRASP2 BEX2 KIF9 TMEM127 SEPTIN4 TCF7L1 TMLHE SLC25A26 CACNA2D2 ZNF19 PJA1 FGF13 VSIG1 ANKRD36 OR5H14 SYNPR STARD8 TP53TG3F METAP1 GRIA3 PBRM1 H2AC20 ZNF2 LRCH2 FRMD7 CIMIP7 CXorf49 HPGDS FOXR2 CYBB UBA3 PSMD6 RETSAT ARMCX1 PDHB LNPEP GUCY2F EDC4 DNAJB14 MAGEH1 NPY4R C10orf71 VWA3B HSD11B2 DDX19B TSC22D3 MTSS2 SYN1 BGN FRMD4B ACTR1B SUPT4H1 OR2B2 NXF3 UBE3A FAHD2A MPC1L OPN1MW3 TRIM43B OR4C5 LOC100533997 PDP2 AMT MAGEB4 USP9X DKC1 GAGE12H RHOXF1 CLEC18A GPC4 SUV39H1 MAGT1 TREX2 SMIM1 NDUFAF3 TUSC2 TARS2 TAT ZNF184 RNF11 AGAP9 SOX9 GLOD5 MRLN TRAPPC2 DDX3X RAB39B TRIM37 SLC25A20 CSAG3 ZNF488 NPRL2 DOCK11 MATCAP1 ABCA10 C4orf54 DMRTA2 MAP2K6 SRPX2 ZMYM3 MUSTN1 RHOXF2B CIAO2B KRABD4 HTD2 ATRIP XAGE5 FAM9A ZC2HC1A TP53TG3E ETDB SLITRK2 ZNF41 EXOC6B PABIR2 MED14 PIR UBA1 RUSF1 GABRB3
Column: peerj-13-18928-s001.xlsx-Intestinal-Unnamed_1

Paper: PMC11869887 (part 1 of 2)
